Paper: PMC6206093
Gene lists read by software from the paper's tables and supplementary files (Rummagene). Names were converted to human gene symbols, whatever the organism studied; row order is not kept.

Column: 41598_2018_Article_34280.nxml--Official_Name
Caption: seeded on matrigel-coated glass coverslips were fixed in 4% (w/v) PFA in PBS for **1**  List of antibodies used in this studyβ-actinMASH1ISLET1NFLH, NFL200p75NTR, CD271TRKATRKBTRKCP2X3BRN3AvGLUT1
Genes (20): ACTB, ASCL1, CASP12, CASP3, ISL1, MAFA, MAP2, MBP, NEFH, NGFR, NTRK1, NTRK2, NTRK3, P2RX3, POU4F1, PRPH, S100B, SLC17A7, TRPV1, TUBB3

Column: 41598_2018_Article_34280.nxml--Synonyms
Caption: seeded on matrigel-coated glass coverslips were fixed in 4% (w/v) PFA in PBS for **1**  List of antibodies used in this studyβ-actinMASH1ISLET1NFLH, NFL200p75NTR, CD271TRKATRKBTRKCP2X3BRN3AvGLUT1
Genes (7): ASCL1, ISL1, NTRK1, NTRK2, NTRK3, P2RX3, POU4F1
